Paper: PMC10104878 (part 90 of 99)
Source: Rummagene, which extracts columns of genes from supplementary tables. Genes are given as human symbols even where the study used another organism, and not in the table's order.

Column: 41419_2023_5788_MOESM3_ESM.txt--Unnamed_1266
Caption: on five independent GBM expression datasets for all the human TFs [33] (Supplementary Table **S2**)  Supplementary Table S2
Genes (15): SLC25A31 WNT8B APAF1 KRT17 GPR35 ACTN3 RBBP9 PADI3 PLEKHG6 AGER SPAM1 C1orf105 ELOA2 DCAF11 CYP2A7

Column: 41419_2023_5788_MOESM3_ESM.txt--Unnamed_1267
Caption: on five independent GBM expression datasets for all the human TFs [33] (Supplementary Table **S2**)  Supplementary Table S2
Genes (12): SPMAP2 KLHL1 GNG13 SPP2 CD6 FBXO40 CIROZ RXFP3 BOK LETM1 LDLR VWA5B2

Column: 41419_2023_5788_MOESM3_ESM.txt--Unnamed_1268
Caption: on five independent GBM expression datasets for all the human TFs [33] (Supplementary Table **S2**)  Supplementary Table S2
Genes (15): INO80D TRPM6 ZNF771 LAX1 ADAM11 TAS2R9 KLK4 UCN2 RIPK4 SH2D4B SAMD11 CTNNA3 LCOR LLGL1 SPRR1B

Column: 41419_2023_5788_MOESM3_ESM.txt--Unnamed_1269
Caption: on five independent GBM expression datasets for all the human TFs [33] (Supplementary Table **S2**)  Supplementary Table S2
Genes (17): KCNMA1 ASB4 CDHR2 NLRP1 SPRR2G KNCN EGR4 CLIC3 SLC22A17 GKN1 SQSTM1 ART1 CD79A C14orf180 GPR15LG DLX2 LGALS13

Column: 41419_2023_5788_MOESM3_ESM.txt--Unnamed_1270
Caption: on five independent GBM expression datasets for all the human TFs [33] (Supplementary Table **S2**)  Supplementary Table S2
Genes (14): ADRA1A LMX1A TM4SF5 SPTB ACSL6 ATP6V0A4 A1CF DNHD1 CYP2A6 IL2 BSPRY TFAP2B PITX3 IL1RAPL2

Column: 41419_2023_5788_MOESM3_ESM.txt--Unnamed_1271
Caption: on five independent GBM expression datasets for all the human TFs [33] (Supplementary Table **S2**)  Supplementary Table S2
Genes (14): AFF1 LELP1 PKP1 SRC ARTN CHRD TBX21 IRX4 TOX4 MEPE CPNE6 ERC1 AIRE MATN1

Column: 41419_2023_5788_MOESM3_ESM.txt--Unnamed_1272
Caption: on five independent GBM expression datasets for all the human TFs [33] (Supplementary Table **S2**)  Supplementary Table S2
Genes (14): LRRC41 CACNA1I MYO15A DUOXA1 GZMM AURKC MC3R MYO3A SPMAP1 DCDC2B HNF1B CAPN11 TRIM49 GRK6

Column: 41419_2023_5788_MOESM3_ESM.txt--Unnamed_1273
Caption: on five independent GBM expression datasets for all the human TFs [33] (Supplementary Table **S2**)  Supplementary Table S2
Genes (13): H1-6 MIP UBASH3A DLX4 CARMIL3 SULT2A1 ASCL3 CFAP74 PCDHGB6 ARHGEF15 SH3TC1 GRIP2 PLAGL2

Column: 41419_2023_5788_MOESM3_ESM.txt--Unnamed_1274
Caption: on five independent GBM expression datasets for all the human TFs [33] (Supplementary Table **S2**)  Supplementary Table S2
Genes (16): MAP3K10 CLDN19 HAS1 PCDHGC4 FGF23 SKP2 MVB12B TAL2 PCDHA5 RHOF SYT7 NFATC1 ACVR1B TAPT1 KRT33B AJAP1

Column: 41419_2023_5788_MOESM3_ESM.txt--Unnamed_1275
Caption: on five independent GBM expression datasets for all the human TFs [33] (Supplementary Table **S2**)  Supplementary Table S2
Genes (17): CAV3 CD28 HCRTR1 LZTS1 RNF186 SERPINA7 PRLR RARG DCSTAMP APOL5 CCDC17 MMP17 CLDN1 CHST3 DCT ATF5 CYP2D6

Column: 41419_2023_5788_MOESM3_ESM.txt--Unnamed_1276
Caption: on five independent GBM expression datasets for all the human TFs [33] (Supplementary Table **S2**)  Supplementary Table S2
Genes (15): GARIN4 RGS9BP CIDEA TRIM48 WIZ HNF1A AGRN OR2B6 BUD31 VN1R2 MMP26 CEACAM1 ACVR1B PKMYT1 FNDC8

Column: 41419_2023_5788_MOESM3_ESM.txt--Unnamed_1277
Caption: on five independent GBM expression datasets for all the human TFs [33] (Supplementary Table **S2**)  Supplementary Table S2
Genes (13): ADIG NUDT7 TBX18 HOXC12 DTX3 CDHR2 TRPV5 HOXB6 HNF1B RAB3D TBX5 FOXE3 GDF9

Column: 41419_2023_5788_MOESM3_ESM.txt--Unnamed_1278
Caption: on five independent GBM expression datasets for all the human TFs [33] (Supplementary Table **S2**)  Supplementary Table S2
Genes (15): MTNR1A HOXA11 FBXO41 TNP2 IRF5 TCP11 NOCT ADAM29 HSF4 RAB25 USP2 PTGIS LILRA5 GTSF1L CASZ1

Column: 41419_2023_5788_MOESM3_ESM.txt--Unnamed_1279
Caption: on five independent GBM expression datasets for all the human TFs [33] (Supplementary Table **S2**)  Supplementary Table S2
Genes (16): BPIFB4 NR2E3 MUC5AC NAGLU ZNF717 SLC6A17 PNPLA3 HTR1A GRIK5 IGFN1 CLTB RHBG TECTB PER2 GJB4 PAPPA2

Column: 41419_2023_5788_MOESM3_ESM.txt--Unnamed_1280
Caption: on five independent GBM expression datasets for all the human TFs [33] (Supplementary Table **S2**)  Supplementary Table S2
Genes (14): SOX14 SPMAP2 P2RX6 DSC3 GADD45GIP1 CACNA1S LSM14B DYNLT2 GPR31 OR1G1 GJC2 KRTAP8-1 SIRPG MUSK

Column: 41419_2023_5788_MOESM3_ESM.txt--Unnamed_1281
Caption: on five independent GBM expression datasets for all the human TFs [33] (Supplementary Table **S2**)  Supplementary Table S2
Genes (15): PTGDR ARVCF OR1A1 KCNQ4 GJD2 TERT ATP1A4 SOX13 PCDHGC5 KIF1C KIR3DL3 WDR55 MOCS3 EEF1D KRT81

Column: 41419_2023_5788_MOESM3_ESM.txt--Unnamed_1282
Caption: on five independent GBM expression datasets for all the human TFs [33] (Supplementary Table **S2**)  Supplementary Table S2
Genes (16): TMEM225 PI4K2A BBLN NLRP12 ARTN NRAP PRODH2 ATP10B CHRNE TGM4 TAS2R4 TAF6L SLC34A1 LRTM1 PCDHGA11 GCM1

Column: 41419_2023_5788_MOESM3_ESM.txt--Unnamed_1283
Caption: on five independent GBM expression datasets for all the human TFs [33] (Supplementary Table **S2**)  Supplementary Table S2
Genes (15): C8A KRT82 NR6A1 PCDHA6 IDI2 C22orf15 ZNF467 RSPH6A TAS2R8 MYORG TGM4 TRIO PPT2 TGM1 ODF1

Column: 41419_2023_5788_MOESM3_ESM.txt--Unnamed_1284
Caption: on five independent GBM expression datasets for all the human TFs [33] (Supplementary Table **S2**)  Supplementary Table S2
Genes (15): TUBGCP2 PAX5 PAH HTR3B IGHMBP2 THPO GJD2 PCARE NFAM1 BARX2 MYH7B AQP2 SEC31B KLK7 ENPP7

Column: 41419_2023_5788_MOESM3_ESM.txt--Unnamed_1285
Caption: on five independent GBM expression datasets for all the human TFs [33] (Supplementary Table **S2**)  Supplementary Table S2
Genes (18): SLC25A30 MYOZ3 OR51E2 NUP188 THRSP CDKN2D KLF1 ADAMTSL5 PNPLA5 TBX10 IMPG2 PHLDB1 SEMA7A PYY C2orf81 NEUROD4 EPS15L1 HOXC11

Column: 41419_2023_5788_MOESM3_ESM.txt--Unnamed_1286
Caption: on five independent GBM expression datasets for all the human TFs [33] (Supplementary Table **S2**)  Supplementary Table S2
Genes (16): GLRA3 MTA2 AQP5 PRDM11 CLEC4G PAX5 PDPK1 GNG13 PAPPA2 TEF KRT83 EFNB3 OR2H1 TNP1 TEX15 TMEM144

Column: 41419_2023_5788_MOESM3_ESM.txt--Unnamed_1287
Caption: on five independent GBM expression datasets for all the human TFs [33] (Supplementary Table **S2**)  Supplementary Table S2
Genes (15): OR2C1 CYP4A11 CHST5 SNORC DLGAP1 SMYD1 RHBDD3 TNP2 MS4A12 RHBG L3MBTL1 S100A5 NR4A1 INPP5B RUNX1T1

Column: 41419_2023_5788_MOESM3_ESM.txt--Unnamed_1288
Caption: on five independent GBM expression datasets for all the human TFs [33] (Supplementary Table **S2**)  Supplementary Table S2
Genes (15): THAP3 OR1D2 TPSAB1 KLF15 NEUROD2 SAG KRT84 HIPK3 IGL SCGB3A1 RNF17 ALX1 CIMIP4 CAMK2B RGL3

Column: 41419_2023_5788_MOESM3_ESM.txt--Unnamed_1289
Caption: on five independent GBM expression datasets for all the human TFs [33] (Supplementary Table **S2**)  Supplementary Table S2
Genes (16): NKX3-1 PRSS1 MAGEA8 SLURP1 LCT AKAP6 TRIM15 OR6A2 SCN5A C4BPA IQCF2 PDE1C TCF3 CHRM2 ESPNL CD6

Column: 41419_2023_5788_MOESM3_ESM.txt--Unnamed_1290
Caption: on five independent GBM expression datasets for all the human TFs [33] (Supplementary Table **S2**)  Supplementary Table S2
Genes (17): PTGER1 NR1I3 C4BPB PTPN1 ITIH4 GYPA ARL4C CDX4 CD7 CHMP1B COPS9 REM1 NHSL2 GPR32 NCKIPSD C15orf62 IQCF5

Column: 41419_2023_5788_MOESM3_ESM.txt--Unnamed_1291
Caption: on five independent GBM expression datasets for all the human TFs [33] (Supplementary Table **S2**)  Supplementary Table S2
Genes (16): IFNG TTN CTSG PTGER3 ELL2 TAS2R8 PHOX2B PEX16 RASSF7 BARHL1 ANKRD33 TBCD ATXN3L CNPY4 ANKUB1 GTPBP3

Column: 41419_2023_5788_MOESM3_ESM.txt--Unnamed_1292
Caption: on five independent GBM expression datasets for all the human TFs [33] (Supplementary Table **S2**)  Supplementary Table S2
Genes (14): PSG9 SYNJ2 PCDHGB6 LRTM1 DEFA4 VPS53 SMTNL2 BPIFB1 TCF25 MTSS1 SYNGR1 TTR NCAPH2 SLC23A3

Column: 41419_2023_5788_MOESM3_ESM.txt--Unnamed_1293
Caption: on five independent GBM expression datasets for all the human TFs [33] (Supplementary Table **S2**)  Supplementary Table S2
Genes (17): GPBAR1 PYY ING4 MIER2 FAXDC2 TET3 ACSBG2 ADAMTSL1 CDC25C COMT LRTM2 SPAG11B MT1G KRT85 DHRS7 ZFP57 KLHL1

Column: 41419_2023_5788_MOESM3_ESM.txt--Unnamed_1294
Caption: on five independent GBM expression datasets for all the human TFs [33] (Supplementary Table **S2**)  Supplementary Table S2
Genes (15): PGP WT1 SYT13 ONECUT2 BLTP1 TMEM255B LILRA1 DPPA2 SIRT3 B3GNT7 PRX PRDM11 SLC10A1 PAX8 WDR59

Column: 41419_2023_5788_MOESM3_ESM.txt--Unnamed_1295
Caption: on five independent GBM expression datasets for all the human TFs [33] (Supplementary Table **S2**)  Supplementary Table S2
Genes (15): C3orf22 SYDE1 SPART ERG MIER2 NECTIN1 MEGF6 SLC18A3 ACRV1 TRMT2A RAPGEF3 RBM12B NRP2 KCNB2 SLC5A2

Column: 41419_2023_5788_MOESM3_ESM.txt--Unnamed_1296
Caption: on five independent GBM expression datasets for all the human TFs [33] (Supplementary Table **S2**)  Supplementary Table S2
Genes (16): BUB1 C5orf46 ALAD CHRNA2 NAAA SRC GJC2 ZACN CACNG7 NXPH4 HLA-DOA CACFD1 ODAD1 KRT20 INO80B CCDC13

Column: 41419_2023_5788_MOESM3_ESM.txt--Unnamed_1297
Caption: on five independent GBM expression datasets for all the human TFs [33] (Supplementary Table **S2**)  Supplementary Table S2
Genes (14): LILRA5 LZTS1 IHH MYL10 ESS2 LRTM1 ANKLE2 SSTR5 S100A14 ALOXE3 ART1 LAGE3 SLC6A6 CACNG4

Column: 41419_2023_5788_MOESM3_ESM.txt--Unnamed_1298
Caption: on five independent GBM expression datasets for all the human TFs [33] (Supplementary Table **S2**)  Supplementary Table S2
Genes (13): PLEKHG3 PBOV1 ZNF440 HLA-DOA CDKL5 TNS1 LRFN2 CLTB IL4 VPS45 GSK3A PPP3CC ADRA2C

Column: 41419_2023_5788_MOESM3_ESM.txt--Unnamed_1299
Caption: on five independent GBM expression datasets for all the human TFs [33] (Supplementary Table **S2**)  Supplementary Table S2
Genes (16): TACR3 TMEM59L THPO RBP3 OPRM1 GRK2 SNX1 CFAP92 NCR1 IL17RC SETDB1 SNX29 TAF6L L1CAM IL12RB1 SLC22A6

Column: 41419_2023_5788_MOESM3_ESM.txt--Unnamed_1300
Caption: on five independent GBM expression datasets for all the human TFs [33] (Supplementary Table **S2**)  Supplementary Table S2
Genes (14): DISP3 THNSL2 SLC22A8 MED14 FAM153A AQP3 PPIL6 COL4A3 GARIN3 PRPH2 RFX2 CACNG4 IL36RN DIAPH1

Column: 41419_2023_5788_MOESM3_ESM.txt--Unnamed_1301
Caption: on five independent GBM expression datasets for all the human TFs [33] (Supplementary Table **S2**)  Supplementary Table S2
Genes (14): SLC15A1 ZNHIT2 OTOF TNKS TTC39A ZCCHC13 TNP1 CYLC1 INSRR RET NRG2 NLGN2 ZNF335 GJC2

Column: 41419_2023_5788_MOESM3_ESM.txt--Unnamed_1302
Caption: on five independent GBM expression datasets for all the human TFs [33] (Supplementary Table **S2**)  Supplementary Table S2
Genes (11): SEMA4G AIRE MYT1 ATXN7L1 MAP2K5 AQP7 RHO BTRC HDGFL1 CPA5 ADAP1

Column: 41419_2023_5788_MOESM3_ESM.txt--Unnamed_1303
Caption: on five independent GBM expression datasets for all the human TFs [33] (Supplementary Table **S2**)  Supplementary Table S2
Genes (13): LAIR2 CACNG8 CBX2 ACAN IRF4 RECQL5 IGL GRK2 CYP1A2 TGM2 C3orf18 CTRB2 RPL3L

Column: 41419_2023_5788_MOESM3_ESM.txt--Unnamed_1304
Caption: on five independent GBM expression datasets for all the human TFs [33] (Supplementary Table **S2**)  Supplementary Table S2
Genes (14): SERPINA2 MUC16 CRTC1 PHLDB1 SPMIP8 TULP2 GNL3L RET RS1 CYP2A6 TRMT1 ACVR1B FETUB ADAP1

Column: 41419_2023_5788_MOESM3_ESM.txt--Unnamed_1305
Caption: on five independent GBM expression datasets for all the human TFs [33] (Supplementary Table **S2**)  Supplementary Table S2
Genes (14): CAPN10 RMND5B LALBA CRYGN ADAMTS2 SLC66A3 FAXDC2 GRAP2 CSH1 CELA2A KRTAP10-11 RHD SMPD1 NCKIPSD

Column: 41419_2023_5788_MOESM3_ESM.txt--Unnamed_1306
Caption: on five independent GBM expression datasets for all the human TFs [33] (Supplementary Table **S2**)  Supplementary Table S2
Genes (12): ZNF783 SYNGR1 GAL3ST2 OR7A10 NR2E3 SPP2 LENG9 MUC5AC GRIP2 TRPM4 SCTR GPR15LG

Column: 41419_2023_5788_MOESM3_ESM.txt--Unnamed_1307
Caption: on five independent GBM expression datasets for all the human TFs [33] (Supplementary Table **S2**)  Supplementary Table S2
Genes (11): ESRP2 IVD PLCL2 SLC28A3 HSPB9 AMZ1 PRDM1 WNT6 THTPA GFRA3 PRAMEF12

Column: 41419_2023_5788_MOESM3_ESM.txt--Unnamed_1308
Caption: on five independent GBM expression datasets for all the human TFs [33] (Supplementary Table **S2**)  Supplementary Table S2
Genes (11): BLK OPN4 SGCD TAPT1 RAB3D SLC6A2 IVD METTL27 NHLH1 LAMA3 NEIL1

Column: 41419_2023_5788_MOESM3_ESM.txt--Unnamed_1309
Caption: on five independent GBM expression datasets for all the human TFs [33] (Supplementary Table **S2**)  Supplementary Table S2
Genes (12): SOX21 TRIM61 GNG8 FHIP1A OSGIN1 GRK2 UCP1 MLLT10 TAPT1 MLH3 HUWE1 ELSPBP1

Column: 41419_2023_5788_MOESM3_ESM.txt--Unnamed_1310
Caption: on five independent GBM expression datasets for all the human TFs [33] (Supplementary Table **S2**)  Supplementary Table S2
Genes (12): NTN1 NDUFAF5 FAM221B KRT84 CYP3A4 TRA CACNA1S TINAGL1 TLX3 ZNF467 SEBOX GJB4

Column: 41419_2023_5788_MOESM3_ESM.txt--Unnamed_1311
Caption: on five independent GBM expression datasets for all the human TFs [33] (Supplementary Table **S2**)  Supplementary Table S2
Genes (9): GLOD5 NCR2 NEUROG1 SQSTM1 PRRG3 PRKCA GJB4 CYP4A11 CCDC28B

Column: 41419_2023_5788_MOESM3_ESM.txt--Unnamed_1312
Caption: on five independent GBM expression datasets for all the human TFs [33] (Supplementary Table **S2**)  Supplementary Table S2
Genes (12): IGL SUGCT LHX5 KRT85 LCK FOXB1 PRLR TTC16 RIMS2 EPX TRIM48 NCR1

Column: 41419_2023_5788_MOESM3_ESM.txt--Unnamed_1313
Caption: on five independent GBM expression datasets for all the human TFs [33] (Supplementary Table **S2**)  Supplementary Table S2
Genes (13): PRAMEF10 CYP2C9 TYR LCT C15orf62 CDC5L FAAH2 NAPSA LPIN3 OSM NUDT18 SPN CPLANE2

Column: 41419_2023_5788_MOESM3_ESM.txt--Unnamed_1314
Caption: on five independent GBM expression datasets for all the human TFs [33] (Supplementary Table **S2**)  Supplementary Table S2
Genes (11): AWAT1 SFTPC FAM221B AGXT2 H3C12 VTCN1 PRDM1 PAGE4 CHRNE TREML2 TSSK2

Column: 41419_2023_5788_MOESM3_ESM.txt--Unnamed_1315
Caption: on five independent GBM expression datasets for all the human TFs [33] (Supplementary Table **S2**)  Supplementary Table S2
Genes (12): ACOD1 ADAMTS2 RASAL1 LECT2 SLC4A1 UPK1B CYP26A1 NLRP3 GPX5 ARHGDIG PKNOX2 CALCA

Column: 41419_2023_5788_MOESM3_ESM.txt--Unnamed_1316
Caption: on five independent GBM expression datasets for all the human TFs [33] (Supplementary Table **S2**)  Supplementary Table S2
Genes (12): TP53I11 LETM1 DAB1 POF1B UGT2B15 PHLDB1 KLF3 KIR2DL1 LPIN3 CCDC57 NEUROD2 MYH14

Column: 41419_2023_5788_MOESM3_ESM.txt--Unnamed_1317
Caption: on five independent GBM expression datasets for all the human TFs [33] (Supplementary Table **S2**)  Supplementary Table S2
Genes (12): DGCR8 C8G AGXT2 PTGER3 SLC7A4 RAB3D LGALS4 PARD6B ANGPTL3 HHIPL2 ADCY10 SLC5A8

Column: 41419_2023_5788_MOESM3_ESM.txt--Unnamed_1318
Caption: on five independent GBM expression datasets for all the human TFs [33] (Supplementary Table **S2**)  Supplementary Table S2
Genes (12): SLC6A2 UCP1 LIM2 NHERF4 CCDC63 UCP3 TM6SF2 SPTB HPS1 BARX2 NCOR2 PEAK1

Column: 41419_2023_5788_MOESM3_ESM.txt--Unnamed_1319
Caption: on five independent GBM expression datasets for all the human TFs [33] (Supplementary Table **S2**)  Supplementary Table S2
Genes (14): PRAMEF11 PRDM8 CCDC60 TBR1 SULT2B1 GYPB KLK4 THRA MMP15 TMEM92 UCP3 SLC7A4 GRB7 MORN1

Column: 41419_2023_5788_MOESM3_ESM.txt--Unnamed_1320
Caption: on five independent GBM expression datasets for all the human TFs [33] (Supplementary Table **S2**)  Supplementary Table S2
Genes (14): TERT UPK2 MORN1 TRA NIPAL2 GARIN2 OLFM1 MOS CD4 GUCA1C ABCC3 ADM2 LLGL1 SLC9A2

Column: 41419_2023_5788_MOESM3_ESM.txt--Unnamed_1321
Caption: on five independent GBM expression datasets for all the human TFs [33] (Supplementary Table **S2**)  Supplementary Table S2
Genes (14): PIGO CCDC71 GRIP2 ECE2 VIL1 SRC EPHA5 HAND1 PIWIL2 MBOAT7 LY6G6C TBC1D21 IQSEC3 THPO

Column: 41419_2023_5788_MOESM3_ESM.txt--Unnamed_1322
Caption: on five independent GBM expression datasets for all the human TFs [33] (Supplementary Table **S2**)  Supplementary Table S2
Genes (10): BICDL1 CD79B ADAD2 VIPR1 SSTR3 TMPRSS2 RNF122 EDA TRIM7 ZNF215

Column: 41419_2023_5788_MOESM3_ESM.txt--Unnamed_1323
Caption: on five independent GBM expression datasets for all the human TFs [33] (Supplementary Table **S2**)  Supplementary Table S2
Genes (11): TNR BRDT DNAAF1 MYO15A MYL7 KIR2DL4 COL14A1 VTN GFI1B ITPRIPL2 DLEC1

Column: 41419_2023_5788_MOESM3_ESM.txt--Unnamed_1324
Caption: on five independent GBM expression datasets for all the human TFs [33] (Supplementary Table **S2**)  Supplementary Table S2
Genes (10): XYLB ITGA2B FSCN3 CCDC70 GPR4 IL23A HOATZ ZAN TCF21 C16orf82

Column: 41419_2023_5788_MOESM3_ESM.txt--Unnamed_1325
Caption: on five independent GBM expression datasets for all the human TFs [33] (Supplementary Table **S2**)  Supplementary Table S2
Genes (12): HFE PTPRU WNT7B RTBDN KNG1 C14orf180 GBX1 NEBL THRSP DOP1B NOCT ACSM5

Column: 41419_2023_5788_MOESM3_ESM.txt--Unnamed_1326
Caption: on five independent GBM expression datasets for all the human TFs [33] (Supplementary Table **S2**)  Supplementary Table S2
Genes (13): WNT11 RNASET2 FAM174B TMEM92 TNP1 MTAP PLIN4 CLOCK COL6A1 TAAR8 KCNK7 MYF6 DOCK9

Column: 41419_2023_5788_MOESM3_ESM.txt--Unnamed_1327
Caption: on five independent GBM expression datasets for all the human TFs [33] (Supplementary Table **S2**)  Supplementary Table S2
Genes (10): TNR TRPV3 FRAS1 CYP3A43 COL7A1 SERPINC1 WNT9A SEMA6C NXF3 TGM4

Column: 41419_2023_5788_MOESM3_ESM.txt--Unnamed_1328
Caption: on five independent GBM expression datasets for all the human TFs [33] (Supplementary Table **S2**)  Supplementary Table S2
Genes (11): SLC16A11 RUNX2 MRTFA HAPLN2 ADARB2 MIXL1 CACNA1S RGSL1 MYL1 SOS2 TEX14

Column: 41419_2023_5788_MOESM3_ESM.txt--Unnamed_1329
Caption: on five independent GBM expression datasets for all the human TFs [33] (Supplementary Table **S2**)  Supplementary Table S2
Genes (13): WDR87 FMNL1 SSX3 TGM4 SPPL2C HR CDC25C ATOH1 MUC5B TRIM3 MED24 CLRN1 RHBDD3

Column: 41419_2023_5788_MOESM3_ESM.txt--Unnamed_1330
Caption: on five independent GBM expression datasets for all the human TFs [33] (Supplementary Table **S2**)  Supplementary Table S2
Genes (13): SPTBN4 CACNA1G ADCY1 SLC30A2 DDC NOXA1 AKR1C1 GBX1 MAP3K19 TBC1D25 HAGHL WNT3 RHBDD3

Column: 41419_2023_5788_MOESM3_ESM.txt--Unnamed_1331
Caption: on five independent GBM expression datasets for all the human TFs [33] (Supplementary Table **S2**)  Supplementary Table S2
Genes (12): COBLL1 DLX6 ZNF213 CCDC116 PGLYRP3 CACNA1F PCDHA5 S100A14 URB1 ATP4A RASAL1 SPANXC

Column: 41419_2023_5788_MOESM3_ESM.txt--Unnamed_1332
Caption: on five independent GBM expression datasets for all the human TFs [33] (Supplementary Table **S2**)  Supplementary Table S2
Genes (12): CACNA1D AFF4 LRRC56 NPTXR MCHR2 DHX32 VPS13D TSHR LMX1A BSND RBPJL OPRM1

Column: 41419_2023_5788_MOESM3_ESM.txt--Unnamed_1333
Caption: on five independent GBM expression datasets for all the human TFs [33] (Supplementary Table **S2**)  Supplementary Table S2
Genes (12): LHX3 CACNB1 ELOB PYGO1 ZNF837 P2RY11 IL38 OXCT2 ADGRF3 EPS8L1 IL18BP MTHFR

Column: 41419_2023_5788_MOESM3_ESM.txt--Unnamed_1334
Caption: on five independent GBM expression datasets for all the human TFs [33] (Supplementary Table **S2**)  Supplementary Table S2
Genes (14): FHIP1A TEX44 TRIM48 TREML2 OR2H2 MAS1L IQCF3 SPRN RAB17 RBM12B PVRIG GNAT1 TRIM17 CASR

Column: 41419_2023_5788_MOESM3_ESM.txt--Unnamed_1335
Caption: on five independent GBM expression datasets for all the human TFs [33] (Supplementary Table **S2**)  Supplementary Table S2
Genes (11): DOK3 C1orf116 FETUB DEGS2 XPNPEP1 SH2D4A OXER1 SEMA7A LMX1B BRME1 TMPRSS4

Column: 41419_2023_5788_MOESM3_ESM.txt--Unnamed_1336
Caption: on five independent GBM expression datasets for all the human TFs [33] (Supplementary Table **S2**)  Supplementary Table S2
Genes (12): KRTAP5-9 PPP3CC GPR156 GREB1L STAG3 C20orf144 PAX5 NPR3 ADGRG3 AGBL4 AMACR ACOD1

Column: 41419_2023_5788_MOESM3_ESM.txt--Unnamed_1337
Caption: on five independent GBM expression datasets for all the human TFs [33] (Supplementary Table **S2**)  Supplementary Table S2
Genes (13): CACNA1A CLDN18 EPX FAXDC2 COL11A2 MMEL1 KLHL31 ZNF518A FIBCD1 MTAP DBF4B DNAI1 HGH1

Column: 41419_2023_5788_MOESM3_ESM.txt--Unnamed_1338
Caption: on five independent GBM expression datasets for all the human TFs [33] (Supplementary Table **S2**)  Supplementary Table S2
Genes (14): GKN1 SAMD12 SLC66A1 HLA-DRB4 SLAMF7 H1-8 OR51B2 KCNV2 BTBD7 RXFP3 ADCY1 NECTIN4 ZNF215 TNS4

Column: 41419_2023_5788_MOESM3_ESM.txt--Unnamed_1339
Caption: on five independent GBM expression datasets for all the human TFs [33] (Supplementary Table **S2**)  Supplementary Table S2
Genes (12): TMEM252 COL27A1 MCF2L ADAMTS13 NOX5 KAZALD1 TRIM48 MOB3B HLA-DRB4 ARHGAP1 ANGPT4 PNCK

Column: 41419_2023_5788_MOESM3_ESM.txt--Unnamed_1340
Caption: on five independent GBM expression datasets for all the human TFs [33] (Supplementary Table **S2**)  Supplementary Table S2
Genes (11): C1orf116 GALNT14 PDPR CRYAA SMPD1 CPZ ST3GAL4 ZNF169 MADCAM1 PDE3B CALCA

Column: 41419_2023_5788_MOESM3_ESM.txt--Unnamed_1341
Caption: on five independent GBM expression datasets for all the human TFs [33] (Supplementary Table **S2**)  Supplementary Table S2
Genes (14): MNMIP1 ASB2 LDLR CTAG2 NKD1 IL18BP CCT8L2 EFCAB6 FAM47B CSH2 TRIM7 LPA CPLANE2 CFAP74

Column: 41419_2023_5788_MOESM3_ESM.txt--Unnamed_1342
Caption: on five independent GBM expression datasets for all the human TFs [33] (Supplementary Table **S2**)  Supplementary Table S2
Genes (11): DOK3 THBS1 ENPP3 MBD3L1 B3GNT4 FAM170B OTUB2 ZNF408 LRRC74A CYP2D6 SPACA1

Column: 41419_2023_5788_MOESM3_ESM.txt--Unnamed_1343
Caption: on five independent GBM expression datasets for all the human TFs [33] (Supplementary Table **S2**)  Supplementary Table S2
Genes (13): CFAP74 ATP1B4 ADAM20 DNAAF8 SYT12 SQSTM1 PHOX2A HTR3C ATP8A2 AKT3 RTBDN MYH14 ARMC5

Column: 41419_2023_5788_MOESM3_ESM.txt--Unnamed_1344
Caption: on five independent GBM expression datasets for all the human TFs [33] (Supplementary Table **S2**)  Supplementary Table S2
Genes (13): TRAPPC9 AJAP1 TMPRSS15 XKRX GPHA2 TNFRSF18 SDK2 SLC66A1 HHIPL2 F12 DNAH2 PFKFB1 CIDEC

Column: 41419_2023_5788_MOESM3_ESM.txt--Unnamed_1345
Caption: on five independent GBM expression datasets for all the human TFs [33] (Supplementary Table **S2**)  Supplementary Table S2
Genes (12): CYP2D6 SH3TC1 PROCA1 ACO2 PSORS1C2 FAM194C PXMP4 PDGFB CACNA1H TMC5 SAMD4B EFCC1

Column: 41419_2023_5788_MOESM3_ESM.txt--Unnamed_1346
Caption: on five independent GBM expression datasets for all the human TFs [33] (Supplementary Table **S2**)  Supplementary Table S2
Genes (11): TXNDC2 COL7A1 NKX1-1 FATE1 NOTUM KCNG3 PSG3 LY9 TMC5 TBX4 NHERF4

Column: 41419_2023_5788_MOESM3_ESM.txt--Unnamed_1347
Caption: on five independent GBM expression datasets for all the human TFs [33] (Supplementary Table **S2**)  Supplementary Table S2
Genes (11): TTC16 SHANK2 CCT8L2 PLAAT2 ELL3 TM4SF20 RUNX1T1 TRIM55 ANKRD24 HDAC11 ZNF625

Column: 41419_2023_5788_MOESM3_ESM.txt--Unnamed_1348
Caption: on five independent GBM expression datasets for all the human TFs [33] (Supplementary Table **S2**)  Supplementary Table S2
Genes (11): SLC17A9 MAGEA10 SYT12 AVPR1B IL1RAPL1 INSM2 NEURL1 MAB21L4 CYP11B1 THSD4 SPACA4

Column: 41419_2023_5788_MOESM3_ESM.txt--Unnamed_1349
Caption: on five independent GBM expression datasets for all the human TFs [33] (Supplementary Table **S2**)  Supplementary Table S2
Genes (13): FIBCD1 HDAC11 SNAPC4 PTCRA TEX44 MRM1 ACY3 PPP4R4 PLEKHF1 TRPC4 MAGEB3 LDLR CDC42BPG

Column: 41419_2023_5788_MOESM3_ESM.txt--Unnamed_1350
Caption: on five independent GBM expression datasets for all the human TFs [33] (Supplementary Table **S2**)  Supplementary Table S2
Genes (10): PDZD7 CLDN15 C10orf62 IDI2 DNAH8 ADAMTS8 MORN1 BTNL2 KCNG3 TMPRSS15

Column: 41419_2023_5788_MOESM3_ESM.txt--Unnamed_1351
Caption: on five independent GBM expression datasets for all the human TFs [33] (Supplementary Table **S2**)  Supplementary Table S2
Genes (10): PLAC1 AGER EXOC3L4 ADAMTS7 RNF39 MAGIX TSSK2 PSG9 OBP2A MYLK2

Column: 41419_2023_5788_MOESM3_ESM.txt--Unnamed_1352
Caption: on five independent GBM expression datasets for all the human TFs [33] (Supplementary Table **S2**)  Supplementary Table S2
Genes (13): C10orf95 PIWIL2 VWA7 TBC1D2B ZNF556 SLC35F6 LKAAEAR1 MYOZ3 FBXL18 MEPE POLR2A NKD1 DRD3

Column: 41419_2023_5788_MOESM3_ESM.txt--Unnamed_1353
Caption: on five independent GBM expression datasets for all the human TFs [33] (Supplementary Table **S2**)  Supplementary Table S2
Genes (14): IL18BP STARD5 KCNB2 FRMD1 DDI1 DHRS9 TRIML2 KCNK10 KCNH6 DRD5 OTUD7B CCNB3 F12 MAG

Column: 41419_2023_5788_MOESM3_ESM.txt--Unnamed_1354
Caption: on five independent GBM expression datasets for all the human TFs [33] (Supplementary Table **S2**)  Supplementary Table S2
Genes (10): ECEL1 ZBED2 PEAK1 PRAMEF12 STX19 PTCH2 SEMA6B ATN1 FCER2 KAZALD1

Column: 41419_2023_5788_MOESM3_ESM.txt--Unnamed_1355
Caption: on five independent GBM expression datasets for all the human TFs [33] (Supplementary Table **S2**)  Supplementary Table S2
Genes (13): DSC1 CRTAC1 MB SLC22A11 CATSPERZ ADGRG5 ZNF280A AMN TNFRSF8 SLC34A1 CACNA1H RAB25 PGGHG

Column: 41419_2023_5788_MOESM3_ESM.txt--Unnamed_1356
Caption: on five independent GBM expression datasets for all the human TFs [33] (Supplementary Table **S2**)  Supplementary Table S2
Genes (12): MYO15A PLCH2 FGF6 MC2R ECEL1 RHBG CLIC5 TNFRSF25 TRPC4 CDX4 PKMYT1 H2BC14

Column: 41419_2023_5788_MOESM3_ESM.txt--Unnamed_1357
Caption: on five independent GBM expression datasets for all the human TFs [33] (Supplementary Table **S2**)  Supplementary Table S2
Genes (14): SLC7A10 FOXC2 USP2 URB1 PPP1R2C B3GNT6 USP46 PDGFB ITPR3 ART1 CCDC70 PTCH1 DNAJA4 RBPJL

Column: 41419_2023_5788_MOESM3_ESM.txt--Unnamed_1358
Caption: on five independent GBM expression datasets for all the human TFs [33] (Supplementary Table **S2**)  Supplementary Table S2
Genes (13): DLGAP1 TMEM74B MTUS2 WNT10A BAZ2A DISP3 EFNA2 SMCP CD44 RTBDN PTPN1 GPATCH4 CD207

Column: 41419_2023_5788_MOESM3_ESM.txt--Unnamed_1359
Caption: on five independent GBM expression datasets for all the human TFs [33] (Supplementary Table **S2**)  Supplementary Table S2
Genes (13): AMN TBC1D10A CD22 BPIFB2 ZFYVE28 NENF ZNF589 TTLL10 PLEC ADAMTSL4 MEP1B KRT78 ERG

Column: 41419_2023_5788_MOESM3_ESM.txt--Unnamed_1360
Caption: on five independent GBM expression datasets for all the human TFs [33] (Supplementary Table **S2**)  Supplementary Table S2
Genes (12): ACVR2B GABRB2 ECE1 NMRK2 PDLIM4 LZTS1 MYL7 MGAT5 NAPSA CCER1 NOCT USHBP1

Column: 41419_2023_5788_MOESM3_ESM.txt--Unnamed_1361
Caption: on five independent GBM expression datasets for all the human TFs [33] (Supplementary Table **S2**)  Supplementary Table S2
Genes (11): CHST8 IGHMBP2 SCGB2A2 TTLL2 GUCA1A LMNTD2 CDHR5 VWA7 ATXN2L PHLDB1 DLGAP3

Column: 41419_2023_5788_MOESM3_ESM.txt--Unnamed_1362
Caption: on five independent GBM expression datasets for all the human TFs [33] (Supplementary Table **S2**)  Supplementary Table S2
Genes (12): GSK3A MTARC1 LY6G6C C4orf17 RPL10 TRIM46 STAB2 LRRN2 CACNG8 FBXO24 MMP15 PAK4

Column: 41419_2023_5788_MOESM3_ESM.txt--Unnamed_1363
Caption: on five independent GBM expression datasets for all the human TFs [33] (Supplementary Table **S2**)  Supplementary Table S2
Genes (11): SYMPK VCL MMP17 CAPNS2 FBXO24 TAS1R2 EPB41L4A TEX13B KRT23 FAXDC2 PRDM12

Column: 41419_2023_5788_MOESM3_ESM.txt--Unnamed_1364
Caption: on five independent GBM expression datasets for all the human TFs [33] (Supplementary Table **S2**)  Supplementary Table S2
Genes (12): MOS CLXN DEF6 N4BP1 GAPDHS SOAT2 ARID3B LKAAEAR1 HTR3B ALOXE3 INPP5K TAS1R1

Column: 41419_2023_5788_MOESM3_ESM.txt--Unnamed_1365
Caption: on five independent GBM expression datasets for all the human TFs [33] (Supplementary Table **S2**)  Supplementary Table S2
Genes (14): PBOV1 CASP10 MPL CELA1 SRPK3 MYH11 ATF6B WNT5B SLC30A5 CLDN7 MEMO1 FOXP3 DLX6 SIRT3

Column: 41419_2023_5788_MOESM3_ESM.txt--Unnamed_1366
Caption: on five independent GBM expression datasets for all the human TFs [33] (Supplementary Table **S2**)  Supplementary Table S2
Genes (12): GFI1 RBMS2 SLAMF7 SPANXC FCMR OR3A1 EPCAM IL1RN MPO PLA2G12B ZBP1 CACNG4

Column: 41419_2023_5788_MOESM3_ESM.txt--Unnamed_1367
Caption: on five independent GBM expression datasets for all the human TFs [33] (Supplementary Table **S2**)  Supplementary Table S2
Genes (12): DOCK6 KLK14 PRPH2 TACSTD2 PDPR NPFFR1 CASR GTF3C4 GJB3 KCNH6 SYDE1 TMEM61
